Paper: PMC9737810
Gene lists read by software from the paper's tables and supplementary files (Rummagene). Names were converted to human gene symbols, whatever the organism studied; row order is not kept.

Column: ijms-23-14947.pdf-1-Primer
Genes (7): MC3R, RPS6, MC1R, SCD, MC5R, MC4R, FABP4
